Paper: PMC7044076
Gene lists read by software from the paper's tables and supplementary files (Rummagene). Names were converted to human gene symbols, whatever the organism studied; row order is not kept.

Column: NIHMS1547618-supplement-1.xlsx-Supplementary_Table_3-Table_S3_DE_genes_from_bulk_RNA-Seq_CD94-_VS_CD94
Caption: ART-suppressed, or spontaneous controllers of viremia who were not on ART (cohort described in **Supplementary Table 1**)
Genes (209): ABI3, ACSL6, ADCY3, AGK, AGPAT5, AHR, AMPD3, ANKRD27, ANKRD6, ANO9, AP1S2, ARFIP1, ARHGAP10, ARL5B, ATP1B1, ATP23, BACH2, C12orf76, C2CD2, CABLES1, CAPG, CAPN5, CCL4, CCR7, CCT6B, CD2, CD44, CD6, CD83, CDHR1, CDK6, CELSR1, CERKL, CLDND1, CNN2, CNTD1, COL4A3, COL9A2, COTL1, CTNNA1, CTSF, CXCR3, CXXC5, CYBRD1, DAB2, DBNDD2, DLL1, DPH2, DPM2, DTX1, DUSP4, E2F3, EBF4, EEIG1, EML6, ERBB2, FAM167A, FAM241A, FBXL14, FCRL6, FGF9, FGFBP2, FHL1, FLNB, FOXC1, FUT8, FXYD2, FXYD6-FXYD2, FZD6, GAB1, GABPB1, GADD45G, GAS1, GAS7, GCLM, GGACT, GMNN, GNA15, GNAQ, GNPDA1, GPR183, GZMK, HAPLN3, HECTD3, HLA-DMA, HLA-DMB, HLA-DRB1, HOOK1, HOXA10, HOXA3, HOXA9, HVCN1, IER3, IGFBP4, IL18R1, IL1RAP, IL4R, INPP4B, INTS2, ITM2C, KDSR, KIFC3, KIR2DL1, KIR2DL3, KIR2DS4, KLHL23, KLRC1, KLRC2, KRT72, KRT73, LDLR, LGALS3, LGR6, LMNA, LRRC8D, LTA, MACF1, MAML3, MAN1A1, MAN1C1, MARCKSL1, MBD4, MCRS1, MEX3B, MGAM, MICAL2, MICOS10-NBL1, MRM3, MSRB3, MTSS1, NAT9, NBL1, NELL2, NFIX, NIPSNAP3A, NME8, NOD2, NR1D1, ODF2, OTUD7B, PACSIN1, PDE6G, PDXP, PHACTR2, PLA2G6, PLEKHB1, PLOD1, PLP2, POU2F2, PPM1L, PPP1R9A, PPP2CB, PRSS57, PTK2, RASSF2, RASSF4, RBPMS2, RDH13, REC114, RFX2, RPS6KA2, RUNDC1, RUNX2, SCML1, SELL, SEPTIN8, SGSM2, SIRPG, SLC22A15, SLC7A1, SMG5, SORBS3, SPATS2L, SPIN3, SPINT2, SPRED2, SPTSSB, STRBP, SV2A, SYPL1, TBX19, TCEANC, TCF4, TCF7, TIE1, TIMP2, TK2, TLE3, TMEM154, TOX2, TP53I11, TSLIG1, TSPO, TSPYL5, TTC7A, TTN, TYMS, UBL7, UQCC4, USP35, WDR89, WHRN, XCL1, YBX3, ZNF251, ZNF296, ZNF441, ZNF615, ZNF8

Column: NIHMS1547618-supplement-1.xlsx-Supplementary_Table_4-Table_S4_Single_cell_DEgenes_based_on_CD94
Caption: ART-suppressed, or spontaneous controllers of viremia who were not on ART (cohort described in **Supplementary Table 1**)
Genes (15): CCL4, CD44, COTL1, CXCR3, DUSP4, FCGR3A, FGFBP2, FURIN, GZMK, PTGDS, SELL, SPON2, TCF7, XCL1, XCL2

Column: NIHMS1547618-supplement-1.xlsx-Supplementary_Table_5-Table_S5_Single_cell_DEgenes_based_on_spectral_clustering
Caption: ART-suppressed, or spontaneous controllers of viremia who were not on ART (cohort described in **Supplementary Table 1**)
Genes (158): ABHD17A, ACTB, ADGRG1, ALOX5AP, APLP2, APMAP, ARHGDIB, ARL4C, ARPC2, ATP1B3, ATP5IF1, B2M, BCL9L, BTF3, CALM1, CALR, CAPZB, CCL5, CD164, CD247, CD44, CD74, CEBPB, CELF2, CFL1, CHD1, CLK1, CMC1, COTL1, CRIP1, CST7, CTSD, CXCR3, CXCR4, CYBA, DBI, DDX6, DNAJB1, DSTN, EEF1A1, EEF1B2, EEF1G, EFHD2, EIF1, EIF3E, FAM53B, FCGR3A, FCRL6, FGFBP2, FKBP11, FLNA, FTH1, FURIN, FXYD5, GABARAPL1, GATA3, GNG2, GNLY, GNPTAB, GZMA, GZMB, GZMH, GZMK, GZMM, HLA-A, HLA-B, HLA-C, HLA-E, HMGB1, HSPA5, IFITM1, IFITM3, IFRD1, IGFBP7, IL2RG, ITGB2, KLRC3, KPNB1, LAPTM5, LCP1, LRPAP1, LYN, MGAT1, MT2A, MXRA7, MYL6, NAP1L1, NFKBIA, NKG7, NR4A2, PDIA3, PIM3, PPP1CA, PRF1, PRSS23, PSAP, PTMA, PTPRCAP, PTPRE, RAB27A, RAB8B, RBM39, RGCC, RGS2, RNF216, RORA, RPL10, RPL10A, RPL12, RPL13, RPL13A, RPL3, RPL31, RPL35, RPL36A, RPL36A-HNRNPH2, RPL37, RPLP0, RPLP1, RPS12, RPS16, RPS18, RPS24, RPS26, RPS28, RPS3A, RPS5, RPS6, RPS8, RPS9, RPSA, S100A4, S100A6, SELL, SH3BGRL3, SLC15A4, SLC7A5, SMAD7, SORL1, SPON2, SRSF5, SYNE2, TAGLN2, TCF7, TGIF2-RAB5IF, THUMPD1, TMA7, TNFRSF1B, TPM3, TPT1, TSPYL2, UBALD2, UBB, UBC, VIM, XCL2, YWHAZ, ZDHHC7

Column: NIHMS1547618-supplement-1.xlsx-Supplementary_Table_6-Table_S6_3_NK_subsets_RNA-Seq
Caption: ART-suppressed, or spontaneous controllers of viremia who were not on ART (cohort described in **Supplementary Table 1**)
Genes (290): ABI3, ABTB3, ADCY3, ADGRG1, ADGRG3, ADRB2, AGAP1, AHR, AK5, AKR1C3, ALOX5AP, AMPD3, ANO9, ARHGEF3, ARVCF, ASCL2, ATP8B4, AXIN2, B3GALNT1, B3GAT1, BACH2, BAIAP3, BCL11B, BCL3, BEX2, BMERB1, BMP2, BNC2, BOK, BPGM, CABLES1, CACNA2D2, CAPG, CAPN12, CAPN5, CASK, CCL3, CCL4, CCR1, CCR7, CD1C, CD44, CD55, CD6, CD8B, CD93, CDCP1, CDHR1, CEMIP2, CERCAM, CHPT1, CISH, CLDND1, CLMB, CMKLR1, CNR2, COL24A1, COL4A4, COL6A2, COL9A2, COTL1, CPNE2, CRACR2B, CRTAM, CTNNA1, CX3CR1, CXCR1, CXCR2, CXCR3, CYGB, DAB2, DACH1, DENND5A, DGKK, DLL1, DPP4, DRAXIN, DRC2, DST, DTX1, DUSP2, DUSP4, DUSP8, ENPP1, EPAS1, EPB41L4A, EPHA4, ERBB2, EVA1B, FAM167A, FAM53B, FASLG, FCER1A, FCGR3A, FCRL6, FEZ1, FGFBP2, FGL2, FHL1, FLNB, FOSB, FOXC1, FUT7, FUT8, FXYD2, FXYD7, GAB1, GATA3, GLIPR1, GNAI1, GNAL, GNAQ, GNG2, GNPTAB, GOLM1, GPR183, GPR25, GRAMD1B, GRAP2, GRK5, GZMH, GZMK, HAPLN3, HIPK2, HOXA10, HOXA3, HOXA5, HOXA9, HS6ST1, HVCN1, IER3, IER5L, IFI30, IFITM3, IGFBP4, IKZF3, IL12RB2, IL18R1, IL33R, IL7R, IMMP2L, INPP4B, INSC, JAKMIP1, KIFC3, KIR2DL1, KIR2DL3, KIR2DL4, KIR3DL1, KIT, KLRC1, KLRC2, KRT72, LAIR2, LBH, LDLRAP1, LEF1, LGR6, LIF, LILRB1, LINGO2, LMNA, LPAR5, LPAR6, LRP5, LRRC75B, LSR, LTB, LYZ, MAF, MAFF, MAML3, MAN1A1, MAN1C1, MGAM, MMP25, MMRN1, MNDA, MPEG1, MTSS1, MYC, MYO7A, MYRF, NELL2, NFE2L3, NFIX, NFKBIA, NME8, NMUR1, NPC1, NR4A3, NTNG2, PACSIN1, PALLD, PAWR, PCDH1, PCSK5, PDE4B, PDGFRB, PHLDB2, PHOSPHO2-KLHL23, PI16, PIF1, PLA2G6, PLCH2, PLEKHF1, PLOD1, PODN, PPP1R15A, PPP1R9A, PRDM1, PRDM8, PRR5L, PRSS23, PRSS57, PTCH1, PTGDS, PYROXD2, RASSF4, RASSF8, RBPMS2, RCAN3, RHOBTB3, ROR1, RUNX2, S1PR5, SCML1, SELL, SERP2, SETBP1, SH3BP4, SIRPG, SLC17A9, SLC1A7, SLC44A1, SLCO4C1, SLIT3, SOCS3, SOX4, SPIN3, SPINK2, SPON2, SPRY1, SPRY2, SPTSSB, SSBP2, SSBP3, STYK1, SYNE2, SYNGR1, SYPL1, TAF4B, TBL1X, TC2N, TCF7, TCF7L2, TEC, TGFA, TIAM1, TIE1, TIMP2, TLE3, TMEM123, TMEM171, TMEM273, TNFAIP2, TNFRSF11A, TNFRSF1A, TNFSF11, TOX2, TRAF5, TRIM47, TSHZ3, TSPAN18, TSPAN4, TTC16, TTC24, TTC38, TTLL10, UNC93B1, WDFY4, XCL1, XCL2, XPNPEP2, ZEB1, ZEB2, ZFHX3, ZFYVE28, ZMAT4, ZNF521

Column: NIHMS1547618-supplement-1.xlsx-Supplementary_Table_7-Table_S7_Reference_Genes_in_GSEA_Analysis_for_Fig_6b_Regarding_CD94_CD56hi_vs_CD94-CD56dim; NIHMS1547618-supplement-1.xlsx-Supplementary_Table_8-Table_S8_Reference_Genes_in_GSEA_Analysis_for_Fig_6c_Regarding_CD94_CD56hi_vs_CD94_CD56dim
Caption: ART-suppressed, or spontaneous controllers of viremia who were not on ART (cohort described in **Supplementary Table 1**)
Genes (182): ABCG1, ADI1, ADRB2, AFM, AKAP9, APEX1, AQP9, ARID1A, ARL4C, ARRB1, ATP13A1, AXIN1, BCKDHB, BCL2, BNC1, BTG1, C3AR1, CAMSAP1, CAPRIN2, CCND2, CCR7, CD2AP, CD7, CD72, CDK4, CDR2, CNR2, CTSS, CXCR3, D2HGDH, DALRD3, DDX47, DDX5, DDX6, DEDD, DNAAF10, DNAJB2, DPH5, DUSP1, DUSP6, DYM, EEIG1, EIF1, EIF2S2, EIF5, ENTPD5, ERCC5, ETS2, EVL, EYA2, FBL, FOS, FOSB, GADD45A, GALNT11, GAR1, GART, GATA3, GNL3, GRWD1, GSTO1, HDAC7, HEXA, HNRNPA1, HPCAL1, HSD17B11, HSD17B8, HSP90AB1, HSPA9, HSPE1, IDUA, IFNAR2, IFNG, IFRD2, IFT172, IL4R, IL6R, IL7R, IPO4, ITPKB, JUN, JUND, KCNJ8, KCTD12, KLF4, KLF6, LAMP1, LARP1, LMO4, LONP1, LUC7L, MBP, MCOLN2, METTL1, MFN1, MIDN, MOGS, MRPL23, MYC, MYCBP2, MYPOP, NDUFAF4, NEDD4L, NFKBIZ, NLK, NME1, NNT, NOP56, NOTCH1, NPM1, NR1D2, NR2C1, NUMA1, ODC1, OVGP1, P2RX4, PABPC4, PAM, PARP8, PCM1, PDK1, PHF12, PIM1, PIM2, PKD1, PLEKHA1, PNRC1, POU6F1, PRNP, PRSS12, RABAC1, RBM39, RCL1, RERE, RGS10, RGS2, RHOB, RNF141, RNF38, RPGR, RREB1, SATB1, SELL, SESN1, SIAH2, SIPA1L2, SKI, SLC11A2, SLC12A7, SLC30A1, SLC3A2, SLC44A1, SMAD1, SMAD7, SNTB2, SOCS3, SORL1, SPRED2, SRSF7, SSBP2, TAPBP, TCF7, TENT5C, TLR6, TNFSF8, TOB1, TOMM34, TP53, TRAF1, TSR1, UCK1, VAMP2, VKORC1, VRK1, XPC, XRCC5, ZBTB20, ZFP36, ZFP36L2, ZKSCAN3, ZMIZ2, ZNRF1

Column: NIHMS1547618-supplement-1.xlsx-Supplementary_Table_9-Table_S9_Reference_Genes_in_GSEA_Analysis_for_Fig_7c_Regarding_1o_stim_vs_No_1o_stim; NIHMS1547618-supplement-1.xlsx-Supplementary_Table_10-Table_S10_Reference_Genes_in_GSEA_Analysis_for_Fig_7d_Regarding_1o_stim_vs_1o_stim_LGK974
Caption: ART-suppressed, or spontaneous controllers of viremia who were not on ART (cohort described in **Supplementary Table 1**)
Genes (178): AARS1, ACOT7, ADAM19, AHNAK, ANXA1, ANXA2, AOPEP, ATF6, ATN1, BCL2, BCL2A1, BHLHE40, CAPN2, CAPNS1, CASP1, CASP4, CCL4, CCL5, CCND3, CCR5, CD160, CD44, CD7, CDC34, CDK4, CHPT1, CLDND1, COX17, CRTAM, CST7, CTLA4, CTSD, CTSW, CXCR3, CYB5R3, CYFIP2, DAPK2, DENND5A, DOCK5, DPM3, DPP7, DYM, EEA1, EFHD2, ELL2, EMP1, ENPP1, EOMES, EPN1, ERRFI1, ETFB, F2R, FASLG, FCGR2B, FGL2, FGR, FOS, FOSB, FRAT1, FRMD5, GABARAPL2, GADD45B, GATA3, GBP4, GLRX, GNPTG, GPC1, GSTO1, GZMB, GZMK, GZMM, H1-0, HCFC1R1, HLA-A, HMGB2, HOPX, HS1BP3, ID2, IFITM10, IFNG, IGF2R, IL10RA, IL18R1, IL18RAP, IQGAP2, ITGA4, ITGAX, ITGB1, ITGB7, JUND, KLF10, KLF6, KLRC1, KLRG1, KLRK1, KRTCAP2, LGALS1, LPIN1, LRRC8C, LYPLA2, LYSMD2, MAP7D1, MAPRE2, MBD2, MDFIC, MID2, MNS1, MOGS, MX2, MYO1F, N4BP1, NBEAL2, NFKBIB, NUCB1, ODC1, PACS1, PAM, PCNA, PFKP, PGAM1, PHF13, PHYH, PIM1, PLSCR1, POLR2L, POU6F1, PPP3CC, PRDX2, PRF1, PRR13, PRSS12, PTTG1, RBMX, RECK, RNF138, RNF19B, RORA, RPGR, RPS6KA4, S100A10, S100A11, S100A13, S100A4, S100A6, SH2D1A, SH2D2A, SHC1, SLC35E4, SLCO3A1, SLX9, SNTB2, SNX10, SORL1, ST3GAL4, ST3GAL6, STMN1, TBL2, TENT5C, TNFAIP3, TNFRSF1B, TNFSF10, TNNI1, TOB1, TRAPPC1, TSPAN31, TTC7B, TULP4, TXN, TXNDC5, UBC, UNC119, UNC119B, VKORC1, WEE1, XRCC5, YES1, ZFP36L2, ZMAT3
